Gene lists read by software from the paper's tables and supplementary files (Rummagene). Names were converted to human gene symbols, whatever the organism studied; row order is not kept.

Genes (10): CXCL8, CCL5, IL9, CXCL10, IL2, CCL3, VEGFA, IL5, IL15, IL17A
Column: cells-11-01564.nxml--Variables_z_Scores
Caption: The GEE analyses showed significant group X time interactions for 16 cytokines/growth factors (see **Table 3**)  Differences in lipopolysaccharide + phytohemagglutinin-stimulated changes in cytokines/growth factors in healthy controls (HC) and patients divided into those with high adverse childhood experiences (ACE ≥ 3) versus those with lower (ACE < 3) scoressIL-1RAIL-2IL-5CXCL8IL-9IL-12IL-15IL-17FGFG-CSFCXCL10MIP1APDGFCCL5TNF-αVEGF

Paper: PMC9105661
